Paper: PMC10037915
Source: Rummagene, which extracts columns of genes from supplementary tables. Genes are given as human symbols even where the study used another organism, and not in the table's order.

Column: mmc1.docx-0-
Caption: Multimedia component1
Genes (14): B3GAT1, CCR7, CD226, CD27, CD28, CD38, CD4, CD69, CD8A, CX3CR1, CXCR5, FAS, FOXP3, KLRG1
